Paper: PMC7737361
Source: Rummagene, which extracts columns of genes from supplementary tables. Genes are given as human symbols even where the study used another organism, and not in the table's order.

Column: 13000_2020_1052_MOESM1_ESM.xlsx-Supplemental_Table_1-Unnamed_2
Caption: Torrent platform. The coverage and uniformity of each sample are reported in Additional File **1**  Additional file 1. NGS metrics. The table shows the sequencing metrics detected from the three NGS platform for each sample. Each column reported the number of read per amplicon of each sample. Coverage lower than 200x is indicated in bold
Genes (24): ARID2, BAP1, BRAF, CCND1, CDK4, CDKN2A, DDX3X, ERBB4, GNA11, GNAQ, HRAS, KDR, KIT, KRAS, MAP2K1, MET, MITF, NF1, NOTCH1, NRAS, PIK3CA, PPP6C, PTEN, TP53

Column: 13000_2020_Article_1052.nxml--Gene
Caption: variants among the different systems irrespective of coverage and VAF (Additional File 5; Fig. **4**)  Variants called by the three NGS systems with a coverage of at least 200x and a VAF ≥10%ARID2BRAFCDKN2AERBB4KDRKITMETNRASPIK3CAPPP6CPTENTP53
Genes (12): ARID2, BRAF, CDKN2A, ERBB4, KDR, KIT, MET, NRAS, PIK3CA, PPP6C, PTEN, TP53

Column: 13000_2020_1052_MOESM4_ESM.xlsx-Supplementary_Table_4-Unnamed_1
Caption: than 85.8% (ranging: 60.9–98.8%) of the targeted regions were covered at least 500x and 95.**4**  Additional file 4. List of exonic genetic variants called by MiSeq™ Illumina Variant interpreter for the eleven tumor samples. All variants are annotated with the gene ID and locus RefSeq, and the mutation nomenclature is based on the convention recommended by the Human Genome Variation Society (http://www.hgvs.org/mutnomen/) other than the variant allele and the nature of the allele call (heterozygous or homozygous). Frequency data indicate the percentage of the variant allele detected by Illumina. Moreover, they are annotated for dbSNP (rs number) or COSMIC v86 database, together with FATHMM score. The FATHMM is a functional score for individual mutations from FATHMM-MKL are in the form of a single p-value, ranging from 0 to 1. Scores above 0.5 are deleterious, but in order to highlight the most significant data in COSMIC, only scores ≥0.7 are classified as ‘Pathogenic’ whereas mutations are classed as ‘Neutral’ if the score is ≤0.5 [47]. The “Effect” column reports the effect of nucleotide change on the protein. The last three columns of the table report the GnomAD Frequency, the predictive effect on the protein based on SIFT, and the conservation score, namely GERP. Converted rankscore is reported for SIFT. To obtain the rankscore, Sorting Intolerant from Tolerant (SIFT) scores were first converted to SIFTnew = (1-SIFTori), then ranked among all SIFTnew scores in dbNSFP. The rankscore is the ratio of the rank the SIFTnew score over the total number of SIFTnew scores in dbNSFP. If there are multiple scores, only the largest (most damaging) rankscore is presented. Rankscores range from 0.02654 to 0.87932. Genomic Evolutionary Rate Profiling (GERP) is a conservation score calculated by quantifying substitution deficits across multiple alignments of orthologues using the genomes of 35 mammals. It ranges from − 12.3 to 6.17, with 6.17 being the most conserved [48]. Abbreviations: VC: Variant Caller; −: no available data; GERP: Genomic Evolutionary Rate Profiling. SIFT: Sorts Intolerant From Tolerant. GnomAD: Genome Aggregation Database
Genes (16): ARID2, BRAF, CCND1, CDKN2A, ERBB4, KDR, KIT, MAP2K1, MET, NF1, NOTCH1, NRAS, PIK3CA, PPP6C, PTEN, TP53

Column: 13000_2020_1052_MOESM2_ESM.xlsx-Supplemental_Table_2-Unnamed_1
Caption: plugin reported a total of 60 exonic genetic variants (51 Single Nucleotide Variants (SNVs), **2**  Additional file 2. List of exonic genetic variants called by PGM™ VC for the eleven tumor samples. All variants are annotated with the gene ID and locus RefSeq, and the mutation nomenclature is based on the convention recommended by the Human Genome Variation Society (http://www.hgvs.org/mutnomen/) other than the variant allele and the nature of the allele call (heterozygous or homozygous). Frequency data indicate the percentage of the variant allele detected by PGM VC. Moreover, they are annotated for dbSNP (rs number) or COSMIC v86 database, together with FATHMM score. The FATHMM is a functional score for individual mutations from FATHMM-MKL are in the form of a single p-value, ranging from 0 to 1. Scores above 0.5 are deleterious, but in order to highlight the most significant data in COSMIC, only scores ≥0.7 are classified as ‘Pathogenic’ whereas mutations are classed as ‘Neutral’ if the score is ≤0.5 [47]. The “Effect” column reports the effect of nucleotide change on the protein. The last three columns of the table report the GnomAD Frequency, the predictive effect on the protein based on SIFT, and the conservation score, namely GERP. Converted rankscore is reported for SIFT. To obtain the rankscore, Sorting Intolerant from Tolerant (SIFT) scores were first converted to SIFTnew = (1-SIFTori), then ranked among all SIFTnew scores in dbNSFP. The rankscore is the ratio of the rank the SIFTnew score over the total number of SIFTnew scores in dbNSFP. If there are multiple scores, only the largest (most damaging) rankscore is presented. Rankscores range from 0.02654 to 0.87932. Genomic Evolutionary Rate Profiling (GERP) is a conservation score calculated by quantifying substitution deficits across multiple alignments of orthologues using the genomes of 35 mammals. It ranges from − 12.3 to 6.17, with 6.17 being the most conserved [48]. Abbreviations: VC: Variant Caller; −: no available data; GERP: genomic evolutionary rate profiling. SIFT: Sorts Intolerant From Tolerant. GnomAD: Genome Aggregation Database
Genes (15): ARID2, BAP1, BRAF, CCND1, CDKN2A, ERBB4, KDR, KIT, MET, NF1, NRAS, PIK3CA, PPP6C, PTEN, TP53

Column: 13000_2020_1052_MOESM5_ESM.xlsx-Supplemental_Table_5-Unnamed_1
Caption: exonic genetic variants among the different systems irrespective of coverage and VAF (Additional File **5**)  Additional file 5. Coding genetic variants called by all platforms for the eleven tumor samples. Abbreviations: VC: Variant Caller; −: no available data; GERP: Genomic Evolutionary Rate Profiling. SIFT: Sorts Intolerant From Tolerant. GnomAD: Genome Aggregation Database
Genes (18): ARID2, BAP1, BRAF, CCND1, CDKN2A, DDX3X, ERBB4, KDR, KIT, MAP2K1, MET, NF1, NOTCH1, NRAS, PIK3CA, PPP6C, PTEN, TP53

Column: 13000_2020_1052_MOESM3_ESM.xlsx-Supplementary_Table_3-Unnamed_1
Caption: each sample are reported in Additional File 1. The total number of reads was 25,6**3**  Additional file 3. List of exonic genetic variants called by Proton™ VC for the eleven tumor samples. All variants are annotated with the gene ID and locus RefSeq, and the mutation nomenclature is based on the convention recommended by the Human Genome Variation Society (http://www.hgvs.org/mutnomen/) other than the variant allele and the nature of the allele call (heterozygous or homozygous). Frequency data indicate the percentage of the variant allele detected by Proton VC. Moreover, they are annotated for dbSNP (rs number) or COSMIC v86 database, together with FATHMM score. The FATHMM is a functional score for individual mutations from FATHMM-MKL are in the form of a single p-value, ranging from 0 to 1. Scores above 0.5 are deleterious, but in order to highlight the most significant data in COSMIC, only scores ≥0.7 are classified as ‘Pathogenic’ whereas mutations are classed as ‘Neutral’ if the score is ≤0.5 [47]. The “Effect” column reports the effect of nucleotide change on the protein. The last three columns of the table report the GnomAD Frequency, the predictive effect on the protein based on SIFT, and the conservation score, namely GERP. Converted rankscore is reported for SIFT. To obtain the rankscore, Sorting Intolerant from Tolerant (SIFT) scores were first converted to SIFTnew = (1-SIFTori), then ranked among all SIFTnew scores in dbNSFP. The rankscore is the ratio of the rank the SIFT new score over the total number of SIFTnew scores in dbNSFP. If there are multiple scores, only the largest (most damaging) rankscore is presented. Rank scores range from 0.02654 to 0.87932. Genomic Evolutionary Rate Profiling (GERP) is a conservation score calculated by quantifying substitution deficits across multiple alignments of orthologues using the genomes of 35 mammals. It ranges from − 12.3 to 6.17, with 6.17 being the most conserved [48]. Abbreviations: VC: Variant Caller; −: no available data; GERP: Genomic Evolutionary Rate Profiling. SIFT: Sorts Intolerant From Tolerant. GnomAD: Genome Aggregation Database
Genes (17): ARID2, BAP1, BRAF, CCND1, CDKN2A, DDX3X, ERBB4, KDR, KIT, MAP2K1, MET, NF1, NRAS, PIK3CA, PPP6C, PTEN, TP53
